Paper: PMC12212729
Source: Rummagene, which extracts columns of genes from supplementary tables. Genes are given as human symbols even where the study used another organism, and not in the table's order.

Column: mmc3.xlsx-diff-Tab_S2_Data_of_2856_DEGs_between_groups
Genes (1888): A4GNT, AANAT, AASS, ABCA12, ABCA8, ABCC1, ABCC4, ABHD1, ABLIM2, ACAN, ACER1, ACRV1, ACSS1, ADAM23, ADAM28, ADAM9, ADAMDEC1, ADAMTS14, ADAMTS16, ADAP1, ADD2, ADGRF4, ADGRG1, ADH1B, ADH4, ADORA1, ADORA2B, ADRA1A, ADRB1, ADTRP, AGPAT4, AHNAK2, AIM2, AKAIN1, ALDH3B2, ALKAL1, ALKAL2, ALOX5, ALOX5AP, ALPI, AMH, AMPD3, AMPH, ANK1, ANKLE1, ANKRD1, ANKRD13B, ANKRD18A, ANKRD18B, ANKRD2, ANKRD33B, ANKRD34B, ANLN, ANO4, ANO9, ANOS1, ANXA13, ANXA2, ANXA3, ANXA4, ANXA8, ANXA8L1, AP1G2, APBA2, APCDD1L, APOBEC2, AQP10, ARFGEF3, ARHGAP11A, ARHGAP22, ARHGAP39, ARHGAP40, ARHGEF2, ARHGEF25, ARHGEF38, ARHGEF39, ARID3A, ARL14, ARL4C, ARL9, ARMCX1, ARMCX2, ARMCX6, ARNT2, ARRDC2, ARSI, ART3, ART5, ARTN, ASB12, ASCL5, ASF1B, ASNS, ASPHD2, ASPM, ASPNAT, ASRGL1, ATAD5, ATP10B, ATP1A1, ATP2C2, ATP4A, ATP8A2, AUNIP, AURKB, AVPR1A, B3GALNT1, B3GALT2, B3GALT5, B3GNT3, B3GNT4, B3GNT5, B3GNT7, B3GNT9, B4GALNT2, B4GALNT3, B4GALNT4, BACE2, BANK1, BARD1, BARX1, BARX2, BCAS4, BCAT1, BCL11A, BDKRB1, BEND6, BEST1, BEX2, BEX5, BFSP2, BHLHE41, BHMT, BICC1, BICD1, BIRC3, BIRC5, BIRC7, BLM, BLMH, BMAL2, BMF, BMP7, BMP8B, BMPR1B, BNC1, BNC2, BNIP5, BPIFA2, BPIFB1, BPIFB4, BRCA1, BSPRY, BTNL3, BTNL9, BUB1, BUB1B, C11orf86, C11orf91, C12orf56, C12orf75, C18orf54, C19orf81, C1GALT1C1L, C1QL4, C1orf116, C22orf31, C2CD4A, C2orf15, C3orf52, C3orf80, C3orf85, C5orf34, C5orf46, C6orf132, C8orf48, C8orf88, CA4, CA9, CACNB3, CACNG4, CADM3, CADPS, CALB2, CALCR, CALHM6, CALY, CAPG, CAPN6, CAPN9, CAPS, CARD11, CARD14, CARD18, CARD9, CARMIL1, CASKIN1, CASP5, CATSPER1, CBARP, CBX2, CBY2, CCDC112, CCDC136, CCDC148, CCDC160, CCDC185, CCDC192, CCDC196, CCDC74A, CCDC74B, CCDC78, CCDC8, CCL13, CCL19, CCL20, CCL22, CCL26, CCL28, CCNB1, CCNB2, CCNE2, CCNF, CCNI2, CCNJL, CCR10, CCR3, CD109, CD177, CD19, CD1A, CD1B, CD207, CD22, CD24, CD300LG, CD44, CD58, CD7, CD70, CD79A, CD8B2, CDC20, CDC20B, CDC25A, CDC25B, CDC25C, CDC42BPG, CDC45, CDC6, CDC7, CDCA2, CDCA3, CDCA4, CDCA5, CDCA7, CDCA7L, CDCA8, CDCP1, CDH24, CDH6, CDK1, CDK19, CDKN1C, CDKN2A, CDKN3, CDR2L, CDS1, CDT1, CDX2, CELF4, CEMIP, CENPA, CENPE, CENPF, CENPH, CENPI, CENPK, CENPL, CENPM, CENPU, CENPW, CEP15, CEP55, CERKL, CERS1, CFAP144, CFAP221, CFAP251, CFAP300, CFAP45, CFHR4, CFTR, CGAS, CHAF1B, CHCT1, CHEK1, CHGA, CHGB, CHI3L2, CHIT1, CHRM4, CHRNA1, CHRNA3, CHRNA5, CHST1, CHST10, CHST11, CHST2, CHST3, CHST4, CIB2, CILP2, CIMAP3, CIMIP2C, CIP2A, CIT, CITED4, CKAP2L, CKAP4, CKMT1A, CKMT1B, CKS2, CLDN10, CLDN11, CLDN18, CLDN4, CLEC11A, CLEC17A, CLEC2L, CLEC4M, CLEC5A, CLGN, CLIC3, CLMB, CLMP, CLSPN, CMKLR2, CNDP1, CNGB1, CNIH2, CNKSR1, CNTNAP1, COCH, COL10A1, COL11A1, COL11A2, COL24A1, COL25A1, COL28A1, COL8A2, COL9A2, COLEC12, COLGALT2, COMP, COX6B2, COX7B2, COXFA4L2, COXFA4L3, CPA2, CPA4, CPA5, CPNE7, CPS1, CPSF4L, CR1L, CR2, CRABP2, CRACD, CRB2, CREG2, CRHBP, CRLF1, CRMP1, CRTAM, CRYBA2, CRYBB1, CRYGS, CSAG1, CSF3R, CSPP1, CST2, CST5, CST6, CSTL1, CTAG2, CTBP2, CTH, CTHRC1, CTNND2, CTSV, CTXN1, CUBN, CXCL1, CXCL10, CXCL3, CXCL5, CXCL6, CXCL8, CXCR1, CXCR2, CYBB, CYP1A1, CYP1A2, CYP26A1, CYP26B1, CYP2A13, CYP2A7, CYP2B6, CYP2E1, CYP2S1, CYP2W1, CYP39A1, CYP3A4, CYP3A43, CYP8B1, CYS1, DAB2, DAGLA, DAND5, DBF4, DBF4B, DBN1, DCDC2, DCXR, DDIAS, DDN, DDR1, DDX11, DEFB1, DEFB132, DEGS2, DEPDC1, DEPDC1B, DGKK, DHDH, DISP3, DKK1, DLG3, DLGAP5, DLL3, DLX1, DLX2, DLX4, DLX5, DLX6, DMBT1, DMBX1, DMKN, DMRT2, DNAAF11, DNAI7, DNASE1L3, DNER, DNLZ, DNM1, DNMT1, DNMT3B, DOC2A, DOK6, DPEP1, DPF1, DPP10, DQX1, DRAXIN, DRD1, DRD4, DSC3, DSCAML1, DSCC1, DSG1, DSG2, DTL, DTX3, DUOX1, DUOX2, DUOXA1, DUOXA2, DUSP15, DUSP26, DUSP9, DYDC1, DYRK2, DZIP1, DZIP1L, E2F2, E2F5, E2F7, E2F8, ECT2, EDA, EEF1E1, EFHB, EFHC2, EFNA5, EGFL6, EGLN3, EHF, EIF2S3B, EIF5A2, ELF4, ELOVL3, ELOVL4, ELOVL7, EME1, EMID1, EMILIN3, ENO2, ENPP5, ENPP6, ENTPD2, ENTPD3, EPB41L4A, EPCAM, EPHA10, EPHA6, EPHB3, EPHB6, EPHX3, EPHX4, EPN3, EPPK1, EPS8L1, EPS8L3, ERCC6L, EREG, ERFE, ERFL, ERICH4, ERLN, ERP27, ESCO2, ESR1, ESRP1, ETNPPL, ETV4, EVC, EVC2, EVX1, EXO1, EYA1, EYA2, EZH2, FABP4, FABP5, FABP6, FAHD2B, FAIM, FAM117B, FAM133A, FAM153A, FAM171A2, FAM171B, FAM178B, FAM227A, FAM240A, FAM241B, FAM24B, FAM81A, FAM90A1, FANCB, FANCD2, FANCE, FANCI, FANK1, FAT3, FAXC, FBLIM1, FBLL1, FBLN1, FBN2, FBXL2, FBXO41, FBXO43, FBXO5, FCER1G, FCGBP, FCGR1A, FCGR3B, FCN2, FCN3, FCRL5, FDCSP, FEN1, FFAR2, FFAR4, FGD3, FGD6, FGFR1, FGFR3, FHAD1, FHDC1, FHIP1A, FHL5, FHOD3, FIBCD1, FJX1, FKBP10, FLNA, FLRT2, FMN1, FMNL2, FMO1, FOLR1, FOXC2, FOXD1, FOXD4, FOXF2, FOXH1, FOXJ1, FOXL1, FOXM1, FOXO6, FOXS1, FRAS1, FREM1, FRMD1, FSCN1, FSCN2, FSD1L, FSIP1, FSTL3, FUT2, FUT3, FUT4, FUT7, FUT8, FXYD2, FZD1, FZD2, FZD7, FZD9, G6PD, GABBR1, GABRA2, GABRA3, GABRQ, GABRR3, GAD1, GAL, GAL3ST1, GAL3ST4, GALNT15, GALNT18, GAP43, GAPT, GAREM2, GAS2L3, GAS7, GBP5, GCGR, GCM1, GCNT1, GCNT3, GCOM1, GCSAM, GDAP1, GDAP1L1, GDF10, GDPD3, GFPT2, GFRA3, GGT6, GGTLC1, GINS1, GINS3, GINS4, GIPR, GJA3, GJB3, GLB1L2, GLB1L3, GLI1, GLI2, GLI3, GLIS1, GLIS2, GLIS3, GLP1R, GLP2R, GLS, GLS2, GLYAT, GMNN, GNB3, GNMT, GP1BA, GPC2, GPC3, GPC4, GPR15, GPR161, GPR27, GPR55, GPR84, GPRC5B, GPRIN1, GPRIN2, GPSM2, GPX7, GPX8, GRAMD1A, GRB7, GREM1, GREM2, GRHL2, GRID2IP, GRIK1, GRIK4, GRIN2A, GRIN2D, GRIN3B, GRIP1, GRM3, GSDMC, GSTM1, GTSE1, GTSF1, GUCA2A, GYS2, H2AC25, H2AX, H2BC26, HACD1, HAGHL, HAPLN1, HAPLN3, HASPIN, HAVCR1, HCN4, HELLS, HEPACAM, HEPACAM2, HES4, HID1, HIF1A, HILPDA, HJURP, HKDC1, HLA-DOB, HLA-DQB2, HMGA1, HMGA2, HMGB2, HMMR, HMX3, HNF1B, HOMER3, HOXA1, HOXA11, HOXB13, HOXB7, HOXB9, HOXC10, HOXC9, HOXD1, HOXD4, HPCA, HPD, HPDL, HPSE2, HR, HROB, HS3ST1, HS3ST6, HS6ST2, HSD11B1, HSD17B13, HSF2BP, HSPA6, HTR3A, HTRA3, HUNK, HUS1B, IBSP, ICA1L, IER3, IFI30, IFT57, IFT80, IGDCC4, IGF1R, IGF2BP1, IGF2BP2, IGF2BP3, IGFBPL1, IGFL2, IGLON5, IGSF1, IGSF11, IGSF3, IGSF5, IKBKE, IL11, IL12A, IL17RD, IL18, IL1B, IL20RA, IL21R, IL2RG, IL31RA, IL4I1, ILDR1, ILDR2, IMPDH1, INAVA, INHA, INPP5J, INSL3, INSRR, IRX2, ISL2, ISM2, ISYNA1, ITGA3, ITGAM, ITGAV, ITGB4, ITGB8, ITIH5, ITPR3, JAG1, JPH1, JSRP1, KASH5, KCND2, KCNF1, KCNG1, KCNH2, KCNH3, KCNH4, KCNH8, KCNJ10, KCNJ11, KCNJ16, KCNK2, KCNK5, KCNK9, KCNMB3, KCNQ1, KCNQ3, KCTD17, KEL, KHDC1, KIAA0319, KIAA1549L, KIAA1614, KIF11, KIF12, KIF14, KIF15, KIF18A, KIF18B, KIF20A, KIF23, KIF24, KIF25, KIF26B, KIF2C, KIF3C, KIF4A, KIFC1, KIRREL2, KIRREL3, KISS1R, KLC3, KLF5, KLHDC7B, KLHDC8A, KLHL30, KLHL35, KLHL38, KLHL4, KLK10, KLK11, KLK13, KNTC1, KPNA2, KRABD3, KREMEN2, KRT15, KRT17, KRT19, KRT20, KRT23, KRT39, KRT80, KRT81, L1CAM, L1TD1, LAD1, LAMA1, LAMB1, LAMB4, LAMC2, LAMP3, LAMP5, LAPTM4B, LARP6, LBHD2, LCNL1, LCTL, LDAF1, LDOC1, LEFTY1, LEFTY2, LEPR, LETM2, LGALS9, LGI2, LGI4, LHB, LHFPL2, LHFPL3, LHFPL4, LHX2, LIF, LIMCH1, LIMD2, LIMK1, LINGO1, LMNB1, LMNB2, LMX1B, LOC102723407, LONRF2, LOXL1, LOXL4, LPAR1, LPAR2, LPCAT1, LPCAT4, LRFN1, LRIG3, LRP12, LRP2, LRP8, LRRC1, LRRC17, LRRC36, LRRC49, LRRC75A, LRRK1, LRRN1, LRRN4, LRRN4CL, LTA, LTB, LTF, LY6K, LYG2, LYPD6, LYPD6B, LYPD8, M1AP, MACC1, MACIR, MACROD2, MAD2L1, MAEL, MAGEA6, MAGEA8, MAGEE1, MAL2, MAMLD1, MAMSTR, MAP3K15, MAP3K21, MAP7D2, MAPK13, MAPK15, MARCHF3, MARCKS, MATN3, MATN4, MBOAT2, MBOAT4, MCEMP1, MCF2L2, MCIDAS, MCM10, MCM2, MCM3, MCM4, MCM6, MCM8, MCOLN2, MCOLN3, MCUB, MDFI, MDH1B, MEAK7, MELK, MELTF, MEP1A, MEST, METTL24, MEX3A, MFAP2, MFSD6, MFSD6L, MGAM, MGAM2, MGAT5B, MINAR1, MISP, MITF, MIXL1, MKI67, MLF1, MLLT11, MLLT3, MMD, MMP10, MMP11, MMP12, MMP14, MMP16, MMP2, MMP7, MMP9, MMS22L, MNDA, MNMIP1, MNX1, MOB3B, MOGAT2, MORN3, MPP2, MPP3, MPZL1, MRC2, MROH2A, MROH2B, MS4A8, MSC, MSI1, MSX1, MSX2, MT1X, MT2A, MTBP, MTCL1, MTCL2, MTFR2, MTHFD1L, MTMR2, MUC1, MUC15, MYB, MYBL1, MYBL2, MYBPC2, MYBPHL, MYEF2, MYH1, MYLK2, NAALADL1, NALCN, NALF2, NANOS1, NAP1L1, NAT2, NBL1, NCAPD2, NCAPG, NCAPH, NCCRP1, NCEH1, NCF1, NCF2, NCK2, NCS1, NDC80, NDRG1, NEB, NEBL, NECTIN4, NEFH, NEFL, NEIL3, NEK2, NEURL3, NFE2L3, NFKBIE, NIBAN2, NIBAN3, NKAIN1, NKAIN4, NKD2, NKPD1, NKX3-2, NLGN1, NLRP2, NMB, NME5, NME9, NPHP1, NPHS1, NPNT, NPPB, NPPC, NPTX1, NPTX2, NR0B1, NR5A1, NRG3, NRM, NRSN2, NSUN7, NT5DC2, NTMT2, NTRK1, NTS, NUAK2, NUDT11, NUDT17, NUF2, NUP62CL, NXNL2, NXPE3, NXPH4, ODAD1, OGFRL1, OIP5, OLFM4, OLFML2B, OLFML3, OLR1, OPRPN, OR13A1, OR2I1, ORAI2, ORC1, ORC6, OSBP2, OSBPL10, OSMR, OTULINL, OTX1, OVOL2, OVOL3, OXTR, P2RX4, P3H3, P3H4, PABPC5, PACSIN1, PAFAH1B3, PAGE2, PAK5, PAK6, PAPLN, PAQR4, PAQR5, PARPBP, PBK, PBX4, PCDH19, PCDHA3, PCDHA6, PCDHA7, PCDHB10, PCK1, PCLAF, PCLO, PCNX2, PCYT1B, PDCD1, PDE5A, PDE7A, PDE9A, PDGFRL, PDK4, PDP1, PDPN, PDX1, PDZD7, PF4V1, PFKFB3, PFKFB4, PFKP, PFN2, PGAP4, PHF19, PI3, PIANP, PIF1, PIGS, PIK3CG, PIMREG, PIP5KL1, PITPNM3, PITX1, PITX2, PIWIL4, PKDCC, PKIA, PKIB, PKM, PKMYT1, PKP3, PLA2G2D, PLA2G4F, PLAAT1, PLAC1, PLAU, PLAUR, PLBD1, PLCD3, PLD4, PLEKHB1, PLEKHG4, PLEKHG4B, PLEKHH2, PLEKHN1, PLEKHS1, PLGLB2, PLK1, PLK4, PLP2, PLPP2, PLXNA3, PLXNB3, PM20D1, PMAIP1, PMEPA1, PNCK, PNMA1, PNMA5, PNMA8A, PODNL1, POF1B, POLQ, POPDC3, POU2AF1, POU2AF3, POU3F2, POU6F2, PPFIA4, PPIAP59, PPM1H, PPP1R13L, PPP1R14C, PPP1R14D, PPP1R18, PPP1R1B, PPP1R9A, PPP2R2B, PPP2R2C, PPP2R3A, PRAME, PRDM9, PRELID2, PRELID3A, PRIMA1, PRKX, PROKR1, PROM1, PROM2, PRR11, PRR15L, PRR36, PRR7, PRSS12, PRSS16, PRSS2, PRSS21, PRSS22, PRTFDC1, PSMC3IP, PSORS1C1, PSPH, PSRC1, PTAFR, PTGDS, PTGES, PTGES3L, PTGFR, PTHLH, PTK7, PTN, PTPN13, PTPRO, PTTG1, PWWP3B, PYCR1, QSOX1, RAB11FIP1, RAB25, RAB27B, RAB34, RAB36, RAB38, RAB39B, RAB40A, RAB42, RAB6B, RAB9B, RACGAP1, RAD51, RAD51AP1, RAD54L, RADX, RALYL, RANBP3L, RASAL1, RASEF, RASGEF1A, RASSF3, RASSF8, RASSF9, RAVER1, RAVER2, RBL1, RBM8A, RBP2, RBPJL, RCAN3, RCC2, RCOR2, RDH8, RDM1, RECQL4, REEP2, RELT, REN, RETN, RFC4, RFLNA, RFX6, RGS1, RGS10, RGS13, RGS17, RGS20, RGS4, RHEX, RHNO1, RHOF, RHOV, RIBC2, RIC8B, RIMKLA, RIMS3, RIPPLY3, RMI2, RNF103-CHMP3, RNF144A, RNF151, RNF175, RNF183, RNF186, RNF212, RNF224, RNF24, RNFT2, ROPN1L, ROR2, RPL10L, RPL39L, RPS6KA6, RRM2, RSPH1, RSPH14, RSPO4, RTKN2, RTL1, RTN1, RUBCNL, RUFY4, RUMY1, RUMY2, RUMY3, RUMY4, RUNDC3A, RUNX2, RXFP4, RYR1, RYR2, S100A11, S100A2, S100A3, S100A6, S100A8, S100A9, S100B, SACK1B, SACK1F, SALL2, SALL4, SAMD13, SAMD15, SAPCD2, SBK1, SBSN, SCD5, SCG3, SCGB2A1, SCRN1, SCT, SCTR, SCUBE3, SDK1, SEC14L2, SEC14L3, SEC14L6, SEL1L3, SELENOM, SELL, SEMA3A, SEMA3C, SEMA3D, SEMA3E, SEMA4A, SEMA5B, SEMA6A, SERPINA12, SERPINE2, SEZ6, SEZ6L, SFRP2, SFRP5, SFXN3, SGO1, SGO2, SGPP2, SGSM1, SH2D3A, SH2D5, SH2D6, SH3BP1, SH3YL1, SHCBP1, SHISA2, SHISA8, SHISA9, SHISAL2A, SHOX2, SIGLEC10, SIM2, SINHCAF, SIX2, SKA1, SKA3, SLC12A1, SLC12A2, SLC16A3, SLC1A2, SLC1A5, SLC22A15, SLC22A8, SLC25A21, SLC25A24, SLC25A47, SLC26A9, SLC27A5, SLC28A3, SLC2A1, SLC2A6, SLC30A8, SLC34A2, SLC34A3, SLC35E4, SLC35F2, SLC35F3, SLC38A1, SLC38A5, SLC44A3, SLC45A4, SLC4A11, SLC4A3, SLC52A2, SLC52A3, SLC5A1, SLC5A5, SLC6A13, SLC6A14, SLC6A17, SLC6A6, SLC6A8, SLC75A1, SLC7A1, SLC7A7, SLC8A2, SLCO3A1, SLCO4C1, SLCO5A1, SLFN13, SLIT1, SMARCD3, SMC1B, SMC4, SMCO2, SMIM22, SMIM31, SMIM32, SMIM38, SMIM45, SMIM5, SMKR1, SMOX, SNAP25, SNPH, SNURF, SNX22, SOAT2, SOBP, SORCS1, SOSTDC1, SOWAHD, SOX2, SOX4, SOX9, SP140, SP8, SPACA6, SPAG6, SPATA12, SPATA17, SPATA46, SPATS2, SPC24, SPC25, SPDL1, SPECC1, SPEF1, SPEF2, SPEG, SPHK1, SPIB, SPIN4, SPINDOC, SPINK1, SPINK13, SPINT1, SPINT2, SPMIP3, SPMIP4, SPOCD1, SPP1, SPRED3, SPRING1, SPTB, SPTSSB, SRGAP1, SRPK3, SRPX2, SRRM3, SRSF12, SSBP2, SSPN, ST14, ST6GALNAC5, ST8SIA1, STAC, STAC2, STAP1, STAR, STEAP1B, STEAP4, STIL, STK31, STK32A, STK33, STK39, STMN1, STMND1, STRA6, STX1A, STX3, SUB1, SULF1, SULT1B1, SULT1C4, SULT2B1, SUN3, SUSD4, SV2A, SYCP2, SYNGR3, SYNGR4, SYNJ2, SYT13, SYT5, SYT9, TACC3, TACR2, TAF4B, TAL2, TAT, TAX1BP3, TBX18, TC2N, TCEAL9, TCF19, TCF23, TCL1A, TCN1, TCTN2, TDRD5, TDRD9, TEAD2, TEAD4, TECTB, TEDC2, TEKT2, TENM3, TENM4, TERB2, TESC, TESMIN, TET1, TEX15, TEX19, TFAP2A, TFAP2C, TFAP2E, TFF1, TFF2, TGFA, TGFB1, TGFB2, TICRR, TIGD1, TLCD3A, TLCD3B, TLCD5, TLDC2, TLL2, TLR10, TLR5, TLR7, TM4SF1, TM4SF19, TMC4, TMC5, TMC6, TMC7, TMCC2, TMED3, TMEM100, TMEM121B, TMEM125, TMEM130, TMEM132A, TMEM145, TMEM156, TMEM158, TMEM171, TMEM179, TMEM200C, TMEM237, TMEM270, TMEM35A, TMEM44, TMEM51, TMEM52B, TMEM54, TMEM59L, TMEM61, TMEM63C, TMEM65, TMEM72, TMIE, TMIGD3, TMPRSS13, TMPRSS3, TMSB15A, TMTC2, TNC, TNF, TNFAIP6, TNFRSF11A, TNFRSF11B, TNFRSF13B, TNFRSF13C, TNFRSF18, TNFRSF21, TNFSF15, TNIK, TNMD, TNNC1, TNNI3, TNNT1, TOP2A, TOP6BL, TOR4A, TPBG, TPM4, TPX2, TRAF5, TRAIP, TRAM1L1, TRAT1, TREM1, TREM2, TREML1, TREML2, TRIM17, TRIM36, TRIM40, TRIM45, TRIM46, TRIM47, TRIM59, TRIM67, TRIM71, TRIM72, TRIP13, TRNP1, TROAP, TRPA1, TRPC1, TRPC3, TRPM2, TRPV4, TRPV6, TSPAN15, TSPO2, TTC34, TTC36, TTC39A, TTF2, TTK, TTLL4, TTLL6, TTYH1, TTYH3, TUBA1B, TUBA1C, TUBA3C, TUBA3E, TUBB2B, TUBB6, TUBB8B, TUSC3, TXLNB, TYMS, TYRO3, UAP1L1, UBASH3B, UBD, UBE2C, UBE2S, UBE2T, UBE2U, UCHL1, UGT1A10, UGT1A3, UGT1A4, UGT1A7, UGT8, UHRF1, ULBP1, ULBP3, UNC13A, UNC13D, UNC5A, UNC5CL, UPK1B, UPK3A, UPP2, UROC1, USH1G, USP43, USP44, UTS2R, VANGL2, VAT1L, VAV3, VCX, VEPH1, VGF, VNN2, VSX1, VTCN1, VWA5B2, VWDE, WASF1, WDHD1, WDR54, WDR62, WDR76, WDR93, WFDC3, WNK2, WNT10B, WNT7B, WNT9A, WT1, XCL1, XIRP1, XKR6, XRCC2, XXYLT1, YBX3, YJEFN3, ZBTB12, ZC2HC1A, ZC3HAV1L, ZDBF2, ZDHHC1, ZDHHC13, ZFP28, ZFP57, ZFP82, ZFP92, ZG16B, ZIC5, ZIK1, ZNF107, ZNF114, ZNF124, ZNF135, ZNF14, ZNF185, ZNF208, ZNF215, ZNF229, ZNF233, ZNF239, ZNF257, ZNF28, ZNF280B, ZNF285, ZNF287, ZNF296, ZNF320, ZNF334, ZNF347, ZNF354C, ZNF385C, ZNF391, ZNF404, ZNF415, ZNF43, ZNF430, ZNF431, ZNF439, ZNF468, ZNF469, ZNF486, ZNF488, ZNF492, ZNF506, ZNF519, ZNF525, ZNF530, ZNF532, ZNF549, ZNF556, ZNF578, ZNF607, ZNF610, ZNF626, ZNF630, ZNF66, ZNF665, ZNF667, ZNF676, ZNF681, ZNF695, ZNF701, ZNF711, ZNF714, ZNF724, ZNF727, ZNF730, ZNF732, ZNF737, ZNF738, ZNF793, ZNF804A, ZNF816, ZNF83, ZNF85, ZNF860, ZNF878, ZNF880, ZNF888, ZNF90, ZNF93, ZNF98, ZPLD1, ZSWIM4, ZWINT

Column: mmc4.docx-0-Gene
Genes (8): BRIX1, CEP55, CFL1, OLA1, PIGU, RBM17, STIP1, TRIP13
